Source: Rummagene, which extracts columns of genes from supplementary tables. Genes are given as human symbols even where the study used another organism, and not in the table's order.

Genes (640): ABCC6, ABLIM1, ABLIM2, ABLIM3, ACAD10, ACAN, ACBD5, ACBD7, ACIN1, ACSBG1, ADAM22, ADAM23, ADCK1, ADCK5, ADGRA1, ADGRB3, AGAP3, AGFG1, AHDC1, AIFM3, AJM1, AK5, AKAP5, AKT1S1, AMOT, AMPH, ANKRD17, ANKRD29, ANKRD63, AP3B2, AP3M2, APBA2, APOO, AQP4, ARFGAP1, ARFGAP2, ARFGEF3, ARFIP2, ARHGAP32, ARHGAP44, ARID1B, ARMCX4, ATG13, ATP1B2, ATP5MF-PTCD1, ATP5MJ, ATP6V1G2, AUH, BACC1, BAG4, BBLN, BCAR3, BCL2L1, BET1L, BLOC1S6, BORCS5, BORCS6, BORCS7, BRSK2, BSN, BTBD8, C11orf68, C11orf96, C18orf32, C19orf25, C2CD2L, CA8, CABLES2, CABYR, CACNA1A, CACNA1B, CACNB1, CADM2, CADM3, CALCRL, CAMK2A, CAMK2B, CAMKK1, CAMLG, CAMSAP2, CAMSAP3, CARTPT, CASTOR2, CBR4, CCDC177, CCDC43, CCNT2, CDC42EP2, CDC42EP4, CDK5RAP3, CDKN1B, CDKN1C, CDKN2B, CEND1, CENPP, CEP170B, CEP41, CEP85, CERS2, CGN, CGNL1, CHCHD2, CHCHD6, CHERP, CKS1B, CLPB, CMC4, CNDP1, CNOT2, CNOT3, CNOT4, CNTN2, CNTNAP1, CNTNAP2, COA7, COL25A1, COPS9, CORO2B, COX19, COX20, COX7A2L, COX7C, CPLX1, CPLX2, CRACDL, CRAT, CREBBP, CRTC1, CSTF2, CSTF2T, CTNNBIP1, DBT, DCAKD, DCP1A, DDX24, DDX39A, DDX55, DEDD, DENND1A, DGLUCY, DHRS7B, DLG4, DLGAP2, DLGAP3, DMTN, DNAJC6, DOCK4, DOHH, DPYSL4, DPYSL5, DTNA, DUSP15, DVL1, DYNC1I1, DYNLT3, EFNB3, EGFLAM, EGLN1, EIF4G3, ELAVL3, ELAVL4, ELFN2, ELMOD3, EMC7, EMILIN3, ENSA, EPDR1, ERF, ERI3, ETFDH, EXD2, FAHD1, FAIM2, FAM107B, FAM169A, FAM171B, FAM221A, FAM50A, FARP2, FBH1, FBXL16, FBXL18, FBXO44, FDXR, FECH, FILIP1L, FKBP1B, FLAD1, FMR1, FOXK2, FOXO1, FUNDC2, FXYD6, FXYD7, GAB1, GABBR1, GABBR2, GABRB3, GAD2, GAS7, GCDH, GCSH, GDAP1, GIGYF2, GLCCI1, GNG13, GNG3, GPR52, GPRASP2, GPRIN1, GPRIN3, GRAMD2B, GRIA2, GRIA3, GRIN2B, GRM5, GSTT4, GSTZ1, GUCY1A2, GUK1, HABP4, HAPLN2, HAPLN4, HCCS, HCN1, HCN2, HCN4, HDDC3, HDGFL2, HDGFL3, HEPACAM, HERC1, HFM1, HIF1AN, HIKESHI, HIP1, HKDC1, HPCAL4, HPS5, HYCC2, ICA1, ID4, IDH3G, IGBP1, IGSF22, IGSF9B, INPP5J, IQSEC2, IRF2BP2, IRF2BPL, IRS1, ISCA2, ITPK1, ITPKB, JMJD4, KAT6B, KATNB1, KCNA2, KCNA3, KCNB1, KCNB2, KCNC1, KCNC3, KCNJ10, KDM3A, KDSR, KGD4, KHDRBS3, KIAA0930, KIAA1191, KIAA1549, KIAA1671, KIF1A, KLK14, KNDC1, KRT222, KRT39, L2HGDH, L3HYPDH, LAGE3, LAMTOR5, LARP4, LARP4B, LEMD3, LGI1, LGI3, LGI4, LIPE, LMTK3, LNPK, LPAR5, LRIG1, LRRC20, LRRC40, LRRC7, LY6H, LYNX1, LYRM4, LYRM7, LYSMD2, LZIC, LZTFL1, LZTS3, MACROD1, MAG, MAGI2, MAK, MAOA, MAP1LC3A, MAP1LC3B, MAP7D1, MAPK15, MAPRE3, MAST1, MAST4, MCEE, MCRIP1, MCTP1, MCTP2, MEAK7, MECR, MED30, MIA2, MICALL2, MIF4GD, MLH3, MOG, MPC2, MPP2, MPV17, MRPL10, MRPL16, MRPL37, MT-ATP6, MT-ATP8, MT-CO2, MT-ND2, MT-ND3, MT1B, MT1E, MT1F, MT1H, MT1X, MT2A, MTCH1, MTCL1, MTCL3, MTFP1, MTFR1L, MTSS2, MTURN, MUCL1, MYEF2, MZT1, N4BP1, NAA38, NACAD, NADK2, NAP1L4, NAP1L5, NAPB, NAV2, NBEA, NCAM2, NCAN, NCOA5, NCOA7, NDUFA2, NDUFA6, NDUFA7, NDUFAB1, NDUFAF2, NDUFAF3, NDUFB1, NDUFB3, NDUFB6, NDUFC1, NDUFC2, NDUFS5, NDUFS6, NDUFV3, NECAP1, NECAP2, NEGR1, NELFA, NFAT5, NFIX, NFS1, NFU1, NHSL1, NIPAL4, NIPSNAP3B, NLGN2, NLRP1, NOL6, NOVA1, NPTX1, NPY, NR1D1, NR6A1, NRCAM, NRGN, NRIP2, NRN1, NRXN1, NSD3, NTM, NUAK1, NUFIP2, NUP153, NUP50, NUP62, OCIAD1, ODAD3, ODF2L, OGDHL, OGFRL1, OGG1, OLFM1, OMG, OSBPL11, PACSIN1, PAPOLA, PCCA, PCDH10, PCDH7, PCDH8, PCDH9, PCYT1A, PDAP1, PDE1A, PDE1B, PDE2A, PDHX, PDLIM3, PET117, PEX14, PFDN6, PHYHIP, PHYHIPL, PITRM1, PJA2, PKNOX2, PLA2G4C, PLAAT3, PLCXD3, PLEKHA6, PLEKHB1, PLIN4, PMM1, PMP2, PNMA1, POLE, POLE3, POLQ, POLR2M, POM121C, PPCDC, PPDPF, PPM1E, PPP1R14A, PPP1R1A, PPP1R1B, PPP1R3F, PPP1R9A, PPP3CB, PPP3R1, PRODH, PRRC2C, PRRT1, PRRT2, PTDSS2, PTPRN2, PTPRZ1, PYM1, QKI, RABL3, RABL6, RAPGEF2, RBM33, RBMXL1, RCSD1, REEP1, RETREG3, RFTN2, RGS12, RGS7, RHOT1, RILPL1, RIN3, RMDN3, ROMO1, RPA3, RPH3A, RPRD2, RPS10-NUDT3, RUFY3, RWDD1, S100A1, S100B, SAPCD1, SCAI, SCD5, SCFD2, SCG2, SCG3, SCG5, SCN2A, SEZ6L2, SFXN5, SGIP1, SGK2, SGTB, SH3GL3, SHANK1, SHC3, SHISA7, SIGLEC16, SIK3, SIRAL1, SIRT2, SIRT3, SKIL, SLC17A6, SLC17A7, SLC1A2, SLC1A6, SLC25A22, SLC25A27, SLC25A46, SLC32A1, SLC6A1, SLC6A11, SLC6A7, SLC7A14, SLC8A2, SLCO2B1, SMAP2, SMG9, SMIM19, SMIM20, SNN, SNPH, SNRPC, SOS1, SP1, SP2, SPG7, SPHK2, SPICE1, SPRY2, SRCIN1, SRSF3, SS18, SSBP3, STIM2, STMN2, STS, STX17, SULT4A1, SV2A, SYN1, SYN3, SYNGAP1, SYNGR3, SYNPO, SYP, SYT12, SYT2, SZRD1, TAC3, TAF5, TAGLN3, TBC1D13, TBC1D2B, TBC1D3, TBC1D5, TBCB, TBCC, TBPL1, TBR1, TCEAL3, TEX2, THTPA, THUMPD1, TIGAR, TIMM10, TIMM10B, TIMM8A, TIMM9, TM7SF2, TMCC3, TMEFF1, TMEM163, TMEM167A, TMEM198, TMEM222, TMUB1, TNR, TOMM20, TOMM40L, TOMM6, TOMM7, TOP1MT, TP53BP2, TPX2, TRAPPC6B, TREX1, TRIM2, TRIM3, TRIM9, TROAP, TSC1, TSC22D1, TSC22D3, TSC22D4, TTC9, TTC9C, TTLL6, TUSC2, UBAP2, UCKL1, UQCR11, USF2, VIP, VPS9D1, VWA8, WASHC3, WDR13, WFS1, WIPF3, YIPF5, YJU2, ZBTB18, ZNF3, ZNF598, ZNF622, ZNF84, ZSCAN18, ZYG11B
Column: 13024_2016_108_MOESM7_ESM.xls-S6_Dataset-Unnamed_1

Genes (63): AMPH, APOO, AQP4, ARFGAP1, ATP1B2, BSN, CADM2, CADM3, CAMK2A, CAMK2B, CEND1, CNTNAP1, CPLX2, DLG4, DPYSL5, DTNA, FAHD1, FAIM2, FXYD6, GDAP1, HAPLN2, HEPACAM, HPCAL4, MAG, MOG, MRPL37, MT-ATP6, MT-CO2, MTCL3, NAPB, NCAM2, NDUFA2, NDUFA6, NEGR1, NRCAM, OMG, PACSIN1, PDHX, PMP2, PPP3R1, PTPRZ1, RPH3A, RPS10-NUDT3, RUFY3, S100A1, S100B, SCN2A, SEZ6L2, SIGLEC16, SIRT2, SLC17A7, SLC1A2, SLC6A1, SPG7, SV2A, SYN1, SYNGR3, SYP, TAGLN3, TMEM198, TNR, TRIM2, WIPF3
Column: 13024_2016_108_MOESM6_ESM.xls-S5_Dataset_Sheet_1-Unnamed_1

Genes (54): ABCD3, ADAM23, AP3B2, AP3M2, ARFGEF3, C2CD2L, CHCHD6, CNTNAP2, CORO2B, COX7A2L, COX7C, CPLX1, CRAT, DGLUCY, DNAJC6, DPYSL4, EXD2, FECH, FXYD7, GABBR2, GAD2, GNG3, GUCY1A2, HKDC1, KIF1A, MACROD1, MAOA, MAPRE3, MPP2, MT-ATP8, MTCH1, NBEA, NDUFB1, NDUFB6, NRXN1, NTM, OGDHL, PCCA, PDE2A, PHYHIPL, PPP3CB, PRODH, RHOT1, SCAI, SCD5, SCG2, SFXN5, SLC25A27, SLC7A14, SLC8A2, SRCIN1, SULT4A1, SYT2, WDR13
Column: 13024_2016_108_MOESM6_ESM.xls-S5_Dataset_Sheet_2-Unnamed_1

Genes (1193): A1BG, A2M, AAK1, AARS1, ABCB6, ABCD3, ACAD9, ACAT1, ACAT2, ACLY, ACO1, ACO2, ACOT7, ACOT9, ACSL3, ACSS3, ACTA1, ACTBL2, ACTC1, ACTG1, ACTN2, ACTN4, ACTR1A, ACTR1B, ACTR2, ADAM23, ADAP1, ADCY2, ADD1, ADD2, ADD3, ADIRF, ADK, ADSS2, AFG3L2, AGL, AGPAT1, AGT, AHCY, AHCYL1, AHSG, AK1, AKAP12, AKAP9, AKR1B1, AKR7A2, ALB, ALCAM, ALDH18A1, ALDH1L1, ALDH2, ALDH4A1, ALDH5A1, ALDH6A1, ALDH7A1, ALDH9A1, ALDOA, ALDOC, AMACR, AMBP, AMPH, ANK2, ANK3, ANKFY1, ANLN, ANTXR1, ANXA11, ANXA5, ANXA6, ANXA7, AP2A1, AP2A2, AP2M1, AP2S1, AP3B1, AP3B2, AP3D1, AP3M2, AP5Z1, APAF1, APCS, APOA1, APOA2, APOB, APOC3, APOD, APOE, APOL2, APOO, APPL1, AQP4, ARF3, ARF4, ARF6, ARFGAP1, ARFGEF1, ARFGEF2, ARFGEF3, ARGLU1, ARHGAP1, ARHGAP35, ARHGAP39, ARHGEF11, ARHGEF2, ARHGEF6, ARHGEF7, ARL1, ARL6IP5, ARL8A, ARL8B, ARMC1, ARMC5, ARPC2, ARV1, ATAD3A, ATCAY, ATF6, ATL1, ATP13A1, ATP1A1, ATP1A2, ATP1A4, ATP1B1, ATP1B2, ATP2A2, ATP2B1, ATP2B2, ATP2B3, ATP2B4, ATP4A, ATP5F1A, ATP5F1B, ATP5F1C, ATP5F1D, ATP5ME, ATP5MK, ATP5PB, ATP5PD, ATP6V0A1, ATP6V0D2, ATP6V1A, ATP6V1B2, ATP6V1C1, ATP6V1G1, ATP6V1H, ATP8A1, ATP9A, B4GAT1, BAG6, BASP1, BCAM, BCAN, BCAS1, BCAS3, BDH1, BIN1, BLVRB, BPNT1, BRAF, BRI3BP, BRINP2, BROX, BRPF1, BSG, BSN, C1QA, C1QB, C1QBP, C1QC, C1R, C1S, C2CD2L, C3, C4BPA, C4BPB, C5, C6orf163, C8A, C9, CA2, CABLES1, CACNA2D1, CACNA2D4, CACYBP, CADM1, CADM2, CADM3, CADM4, CADPS, CALM2, CALR, CAMK1D, CAMK2A, CAMK2B, CAMK2D, CAMK2G, CAMKK2, CAMKV, CAND1, CANX, CAP1, CAPN1, CAPNS1, CAPZA1, CAPZA2, CARS2, CASKIN1, CAV1, CBR1, CBR3, CCDC190, CCDC6, CCSER1, CCT2, CCT3, CCT4, CCT6A, CCT7, CCT8, CD200, CD44, CD47, CD59, CD5L, CD74, CD81, CD9, CDC42, CDC42BPB, CDC50A, CDH13, CDH2, CDK5, CDS2, CEND1, CERS1, CFH, CFL1, CFL2, CHCHD6, CHL1, CHMP7, CISD1, CIT, CKAP4, CKAP5, CKB, CKMT1A, CLASP1, CLASP2, CLIC4, CLINT1, CLIP2, CLTB, CLTC, CLTCL1, CLU, CNDP2, CNOT1, CNP, CNTN1, CNTNAP1, CNTNAP2, COL1A2, COL6A1, COPA, CORO1A, CORO1C, CORO2B, COTL1, COX4I1, COX6B2, COX6C, COX7A2, COX7A2L, COX7C, COXFA4, CP, CPLX1, CPLX2, CPN1, CPN2, CPNE1, CPNE5, CPNE6, CRAT, CRIP2, CRMP1, CRYAB, CRYM, CRYZ, CS, CSE1L, CSNK2A1, CSRP1, CST3, CTNNA2, CTNNB1, CUL1, CUL3, CUL4B, CYB5B, CYB5R1, CYB5R3, CYBRD1, CYC1, CYCS, CYFIP1, CYFIP2, CYRIA, CYRIB, DAB2IP, DCLK2, DCPH1, DCXR, DDAH1, DDB1, DDX3X, DDX6, DECR1, DEPDC1, DGLUCY, DHX9, DIAPH1, DIP2B, DLAT, DLG4, DLGAP1, DMXL2, DNAJA1, DNAJA2, DNAJB6, DNAJC11, DNAJC5, DNAJC6, DNM1, DNM1L, DNM2, DOCK1, DPP10, DPYSL2, DPYSL3, DPYSL4, DPYSL5, DSP, DST, DTHD1, DTNA, DYNC1H1, DYNC1LI1, DYNC2H1, DYNLL2, DYNLRB1, ECHS1, EEF1A2, EEF1D, EEF1G, EEF2, EHD1, EHD3, EIF3B, EIF4A2, EIF4E, EIF4G2, EIF4H, EIF5A, EMC1, EMILIN1, ENDOD1, ENO1, ENO2, ENO3, ENPP6, EPB41L1, EPB41L2, EPB41L3, EPHA4, EPHX1, EPM2AIP1, EPN2, EPN3, EPPK1, EPRS1, ERLIN2, ESD, ESYT1, ETFA, EXD2, EXOC1, EZR, F2, FABP7, FAF2, FAHD1, FAIM2, FAM120A, FAM162A, FAM171A1, FAM171A2, FAM184A, FAM241B, FAM47E-STBD1, FANCD2, FARP1, FARSA, FAT2, FBXO2, FBXO21, FBXO41, FECH, FERMT2, FGA, FGB, FGG, FH, FIS1, FKBP4, FKBP8, FLNB, FLOT1, FLOT2, FMNL2, FN1, FN3K, FSCN1, FTH1, FXR2, FXYD6, FXYD7, FYN, G6PD, GABARAPL2, GABBR2, GABRB1, GABRG2, GAD2, GANAB, GAP43, GAPDH, GBE1, GBF1, GC, GDA, GDAP1, GDAP1L1, GDI1, GDI2, GET3, GFAP, GGT7, GIT1, GJA1, GLO1, GLRX, GLS, GLUD1, GLUL, GNA11, GNA13, GNAI1, GNAI2, GNAI3, GNAL, GNAO1, GNAQ, GNAZ, GNB1, GNB2, GNB4, GNB5, GNG10, GNG12, GNG2, GNG3, GNG4, GNG7, GNL1, GNPAT, GNPDA1, GOT1, GOT2, GPD1L, GPD2, GPI, GPM6A, GPM6B, GPR158, GPR37L1, GPRC5B, GPRIN2, GPS1, GPX4, GRB2, GRHPR, GRIN3A, GRIP2, GSK3B, GSN, GSTP1, GSTT2, GTF2IRD2, GUCY1A2, GUCY1B1, H1-0, H2AC25, H3-3B, H3-7, H4C1, HACD3, HADHA, HAPLN2, HAS1, HBA1, HBB, HBD, HEPACAM, HINT1, HIP1R, HK1, HKDC1, HMGN2, HMOX2, HNRNPA0, HNRNPA2B1, HNRNPA3, HNRNPAB, HNRNPC, HNRNPCL4, HNRNPDL, HNRNPH3, HNRNPK, HNRNPL, HNRNPM, HNRNPR, HNRNPU, HP, HPCAL1, HPCAL4, HPR, HPRT1, HPX, HRAS, HRG, HSD17B4, HSP90AA1, HSP90AB1, HSP90B1, HSPA12A, HSPA12B, HSPA1B, HSPA2, HSPA4L, HSPA5, HSPA6, HSPA8, HSPA9, HSPB1, HSPD1, HSPG2, HSPH1, HUWE1, IARS2, ICAM5, IDH1, IDH2, IDH3B, IGF2BP1, IGLL5, IGSF21, IGSF8, IL7R, ILF3, IMMT, IMPA1, INA, INF2, IPO5, IPO7, IQSEC1, ITGB1, ITIH1, ITIH2, ITIH4, ITPR1, ITPR2, JCHAIN, KBTBD11, KCMF1, KCTD12, KIAA0753, KIAA1614, KIF1A, KIF1B, KIF21A, KIF2A, KLKB1, KNG1, KPNA3, KPNB1, KRAS, KRT1, KRT2, KRT8, KRT80, KRT81, KSR1, L1CAM, LAMA2, LANCL2, LASP1, LATS2, LCP1, LDHA, LDHAL6B, LDHB, LETM1, LGALS1, LGALS8, LHPP, LIN7A, LINGO1, LLGL1, LMNB2, LONP1, LRPPRC, LSAMP, MACF1, MACROD1, MADD, MAG, MAGED4, MAGI3, MAOA, MAOB, MAP1A, MAP1B, MAP1S, MAP2, MAP2K1, MAP2K2, MAP2K4, MAP4K4, MAP6, MAPK1, MAPK3, MAPRE2, MAPRE3, MARCKS, MARCKSL1, MARK1, MATR3, MBLAC2, MBP, MDH1, MDH2, ME1, ME2, MERTK, MFF, MFN2, MGST3, MICAL2, MIF, MINK1, MMP20, MMUT, MOG, MOS, MPP2, MPRIP, MRAS, MROH1, MRPL37, MRPS34, MT-ATP6, MT-ATP8, MT-CO2, MT-ND4, MT-ND5, MTCH1, MTCH2, MTCL3, MTIF3, MTMR12, MTMR2, MTX1, MYH10, MYH11, MYH14, MYH2, MYH7, MYH9, MYL12A, MYO18A, MYO1B, MYO5A, MYO5B, MYO5C, MYO6, NAA15, NAMPT, NAP1L4, NAPA, NAPB, NBEA, NCAM2, NCDN, NCKAP1, NDEL1, NDRG1, NDUFA10, NDUFA13, NDUFA2, NDUFA6, NDUFA8, NDUFA9, NDUFB1, NDUFB10, NDUFB11, NDUFB4, NDUFB5, NDUFB6, NDUFB7, NDUFB8, NDUFB9, NDUFS1, NDUFS2, NDUFS3, NDUFS8, NDUFV2, NEFH, NEFL, NEFM, NEGR1, NF1, NFASC, NIPSNAP1, NIPSNAP2, NNT, NONO, NPEPPS, NRCAM, NRXN1, NSF, NSFL1C, NTM, NTRK2, NUCLEOLIN, OGA, OGDHL, OGT, OLA1, OMG, OPA1, OPA3, OPALIN, OPCML, OSBPL1A, OTUB1, OXCT1, OXR1, PABPC1, PACS1, PACSIN1, PADI2, PAFAH1B1, PAFAH1B2, PALM, PANK4, PBXIP1, PC, PCBP1, PCBP2, PCCA, PCLO, PCMT1, PCSK1N, PDCD6IP, PDE2A, PDHB, PDHX, PDIA3, PDIA4, PDIA6, PDS5A, PDXK, PDXP, PEBP1, PES1, PEX5L, PFKL, PFKM, PFKP, PFN1, PFN2, PGAM1, PGAM5, PGD, PGK1, PGK2, PGM1, PGM2L1, PGRMC1, PHB1, PHF24, PHGDH, PHYHIPL, PI4KA, PIK3CB, PIN1, PIP4K2A, PIP4K2B, PIP5K1C, PKM, PLCB1, PLCL1, PLEC, PLG, PLIN5, PLP1, PLTP, PLXNA1, PLXNA4, PMP2, PMPCA, PNMA6A, PNP, PNPLA6, POP1, POTEI, PPEF1, PPFIA2, PPIA, PPIB, PPIL1, PPME1, PPP1CB, PPP1R21, PPP2R1A, PPP2R5E, PPP3CA, PPP3CB, PPP3R1, PPP5C, PRDX1, PRDX2, PRDX3, PRDX5, PRDX6, PREP, PREPL, PRKAR2B, PRKCA, PRKCB, PRKCG, PRKCSH, PRNP, PRODH, PROS1, PRPH, PRPSAP2, PRR11, PRUNE2, PRXL2A, PSAT1, PSMA5, PSMB2, PSMB7, PSMC6, PSMD1, PSMD2, PSMD3, PSMD7, PTGES3, PTPN11, PTPRA, PTPRZ1, PURA, PXK, PYGB, PYGM, QDPR, RAB10, RAB11B, RAB12, RAB14, RAB15, RAB18, RAB1A, RAB1B, RAB21, RAB2A, RAB30, RAB32, RAB33B, RAB35, RAB39A, RAB39B, RAB3A, RAB3C, RAB3D, RAB3GAP1, RAB3GAP2, RAB5A, RAB5B, RAB5C, RAB6A, RAB6B, RAB7A, RAB8A, RAB8B, RAC1, RALA, RAP1B, RAP1GDS1, RAP2A, RASGRF2, RB1CC1, RBMX, RDX, REEP2, REEP5, RETSAT, RGS4, RHOA, RHOB, RHOG, RHOT1, RMND1, ROCK2, ROGDI, RPH3A, RPL10, RPL10A, RPL13, RPL26, RPL6, RPL7, RPL9, RPLP0, RPS10-NUDT3, RPS19, RPS4X, RPS5, RPS6KA2, RPSA, RTCA, RTN1, RTN3, RTN4, RUFY3, RYR2, S100A1, S100A6, S100B, SAMHD1, SAMM50, SBF1, SCAI, SCARB2, SCCPDH, SCD5, SCG2, SCN2A, SCN2B, SCRN1, SDHB, SDR39U1, SEC24B, SEC24C, SEC61B, SERINC1, SERPINA1, SERPINA3, SERPIND1, SERPINF2, SERPING1, SEZ6L2, SFXN1, SFXN3, SFXN5, SH3GL2, SIGLEC16, SIRPA, SIRT2, SKIC2, SKP1, SLAIN2, SLC12A2, SLC12A5, SLC17A7, SLC1A2, SLC1A3, SLC1A4, SLC24A2, SLC25A1, SLC25A11, SLC25A12, SLC25A13, SLC25A23, SLC25A27, SLC25A3, SLC25A4, SLC25A5, SLC25A6, SLC2A14, SLC3A2, SLC44A1, SLC44A2, SLC4A10, SLC4A4, SLC6A1, SLC6A17, SLC7A14, SLC7A5, SLC7A8, SLC8A2, SNAP25, SNAP91, SNCA, SNCB, SND1, SNRPD1, SOD2, SORL1, SORT1, SOX30, SPAG17, SPARCL1, SPART, SPG7, SPTAN1, SPTB, SPTBN1, SPTBN2, SPTBN4, SRCIN1, SRGAP3, SRI, SRP72, SRSF3, STK24, STK32C, STOM, STUM, STX1A, STX1B, STX7, STXBP1, STXBP5, SUCLA2, SUCLG1, SULT4A1, SUPT6H, SV2A, SV2B, SVIP, SYN1, SYN2, SYNGR3, SYP, SYT2, SYT5, SYT7, TAGLN3, TBCA, TBCB, TCF25, TCP1, TDRD1, TF, TGM2, TIPARP, TIPRL, TJP1, TKFC, TKT, TLN1, TLN2, TMEM109, TMEM126A, TMEM14C, TMEM198, TMEM205, TMEM35A, TMEM65, TMT1A, TMX2, TMX3, TNPO3, TNR, TOB2, TOMM40, TOMM70, TPI1, TPP1, TPPP, TPPP3, TPRG1L, TRAP1, TRIM2, TRIM58, TRIO, TSC2, TSLIG3B, TSPAN7, TST, TTYH1, TUBA1A, TUBA1B, TUBA3C, TUBA4A, TUBA4B, TUBA8, TUBB, TUBB1, TUBB2A, TUBB2B, TUBB3, TUBB4A, TUBB4B, TUBB6, TUBB8, TUFM, TWF2, TXN, TXNDC5, TXNL1, TXNRD1, UBA1, UBE2NL, UBE2O, UBR4, UCHL1, UGP2, UNC13A, UNC45A, UPF2, UQCR10, UQCRB, UQCRC1, UQCRC2, UQCRFS1, UQCRQ, USO1, USP14, USP5, UTS2, UVRAG, VAMP1, VAMP2, VAMP3, VAPA, VAPB, VARS1, VCL, VCP, VDAC1, VDAC2, VDAC3, VIM, VPS11, VPS13C, VPS18, VPS26B, VPS29, VPS35, VPS45, VPS51, VPS52, VPS8, VSNL1, WARS1, WASF1, WASHC5, WDR1, WDR13, WDR37, WDR7, WIPF3, XKR4, XPO1, XRCC5, YARS1, YES1, YWHAB, YWHAE, YWHAG, YWHAH, YWHAQ, YWHAZ, ZMPSTE24, ZNF408
Column: 13024_2016_108_MOESM4_ESM.xls-S4_Dataset-Unnamed_1

Paper: PMC4877958
